Paper: PMC8283824
Gene lists read by software from the paper's tables and supplementary files (Rummagene). Names were converted to human gene symbols, whatever the organism studied; row order is not kept.

Column: fcell-09-690079.nxml--Gene_symbol
Caption: the functions of upregulated genes that have relationships with lipid metabolism or mitochondrial function (**Table 1**)  FG-4592-upregulated genes that relate to lipid metabolism or mitochondrial functionPLIN2HILPDAG0S2LPIN3HMOX1PDK4BNIP3BNIP3LMIR210MIR210HGINSIG1INSIG2ANGPTL4
Genes (11): G0S2 ANGPTL4 HILPDA BNIP3 INSIG2 HMOX1 BNIP3L PLIN2 LPIN3 PDK4 INSIG1
